Paper: PMC8120231
Gene lists read by software from the paper's tables and supplementary files (Rummagene). Names were converted to human gene symbols, whatever the organism studied; row order is not kept.

Column: Table_3.XLS-647353_Data_Sheet1_top40_genes-Node_name
Caption: Firstly, we found many genes are ranked same if just ranked by one algorithm (**Supplementary Table 3**)  Top 40 genes from protein-protein network ranked by 12 different algorithms of cytohubba including Degree, DMNC, EPC, MCC, MNC, Bottleneck, Closeness, EcCentricity, Radiality, Betweenness, Stress and Clustering Coefficient  Click here for additional data file
Genes (41): ASPM, AURKA, AURKB, BUB1, BUB1B, CCNA2, CCNB1, CCNB2, CDC20, CDK1, CENPM, CENPU, CEP55, DLGAP5, FOXM1, HJURP, KIF11, KIF20A, KIF2C, KIF4A, KNTC1, MAD2L1, MCC, MELK, MKI67, NCAPG, NDC80, NEK2, NUF2, NUSAP1, PBK, PRC1, PTTG1, RACGAP1, RRM2, SPC25, TOP2A, TPX2, TTK, UBE2C, ZWINT

Column: Table_3.XLS-647353_Data_Sheet1_top40_genes-Unnamed_2
Genes (40): ANLN, ASPM, AURKA, AURKB, BUB1, BUB1B, CCNB1, CCNB2, CDKN3, CENPM, CENPU, CEP55, CKS2, DLGAP5, FOXM1, HJURP, KIF11, KIF20A, KIF2C, KIF4A, KNTC1, MAD2L1, MELK, MKI67, NCAPG, NDC80, NEK2, NUF2, NUSAP1, PBK, PRC1, PTTG1, RACGAP1, RRM2, SPC25, TOP2A, TPX2, TTK, UBE2C, ZWINT

Column: Table_3.XLS-647353_Data_Sheet1_top40_genes-Unnamed_3; Table_3.XLS-647353_Data_Sheet1_top40_genes-Unnamed_4; Table_3.XLS-647353_Data_Sheet1_top40_genes-Unnamed_8; Table_3.XLS-647353_Data_Sheet1_top40_genes-Unnamed_9
Genes (40): ASPM, AURKA, AURKB, BUB1, BUB1B, CCNA2, CCNB1, CCNB2, CDC20, CDC6, CDK1, CEP55, DLGAP5, ECT2, FOXM1, HJURP, KIF11, KIF20A, KIF2C, KIF4A, MAD2L1, MCM2, MCM3, MCM7, MELK, MKI67, NCAPG, NDC80, NEK2, NUF2, NUSAP1, PBK, PRC1, PTTG1, RACGAP1, RRM2, TOP2A, TPX2, TTK, UBE2C

Column: Table_3.XLS-647353_Data_Sheet1_top40_genes-Unnamed_5
Genes (40): ASPM, AURKA, AURKB, BUB1, BUB1B, CCNA2, CCNB1, CCNB2, CDC20, CDC6, CDK1, CDKN3, CENPM, CENPU, CEP55, DLGAP5, ECT2, FOXM1, HJURP, KIF11, KIF20A, KIF2C, KIF4A, MAD2L1, MELK, MKI67, NCAPG, NDC80, NEK2, NUF2, NUSAP1, PBK, PRC1, PTTG1, RACGAP1, RRM2, TOP2A, TPX2, TTK, UBE2C

Column: Table_3.XLS-647353_Data_Sheet1_top40_genes-Unnamed_6
Genes (40): ASPM, AURKA, AURKB, BUB1, BUB1B, CCNA2, CCNB1, CCNB2, CDC20, CDC25C, CDK1, CDKN2A, CEP55, DLGAP5, FOXM1, HJURP, HMMR, IGFBP3, KIF11, KIF20A, KIF2C, MAD2L1, MCM2, MCM3, MCM7, MELK, NCAPG, NDC80, NUSAP1, PBK, PRC1, RFC4, RHOB, RRM2, TOP2A, TPX2, TTK, TYMS, UBE2C, UBE2T

Column: Table_3.XLS-647353_Data_Sheet1_top40_genes-Unnamed_7
Genes (40): ASPM, AURKA, AURKB, BUB1, BUB1B, CCNA2, CCNB1, CCNB2, CDC20, CDC25C, CDK1, CEP55, DLGAP5, FOXM1, HJURP, HMMR, KIF11, KIF20A, KIF2C, KIF4A, MAD2L1, MCM2, MCM3, MCM7, MELK, NCAPG, NDC80, NEK2, NUF2, NUSAP1, PBK, PRC1, RFC4, RRM2, TOP2A, TPX2, TTK, TYMS, UBE2C, UBE2T

Column: Table_3.XLS-647353_Data_Sheet1_top40_genes-Unnamed_10
Genes (40): ASPM, AURKA, AURKB, BUB1, BUB1B, CCNA2, CCNB1, CCNB2, CDC20, CDC25C, CDC6, CDK1, CDKN2A, CEP55, DLGAP5, ECT2, FOXM1, HJURP, HMMR, KIF11, KIF20A, KIF2C, MAD2L1, MCM2, MCM3, MCM6, MCM7, NCAPG, NDC80, NUSAP1, PBK, PRC1, RACGAP1, RFC4, RHOB, RRM2, TOP2A, TPX2, TYMS, UBE2C

Column: Table_3.XLS-647353_Data_Sheet1_top40_genes-Unnamed_11
Genes (40): ASPM, AURKA, AURKB, BUB1, BUB1B, CCNA2, CCNB1, CCNB2, CDC20, CDC25C, CDK1, CDKN2A, CEP55, DLGAP5, ECT2, FOXM1, HJURP, HMMR, KIF11, KIF20A, KIF2C, MAD2L1, MCM2, MCM3, MCM6, MCM7, MELK, NCAPG, NDC80, NUSAP1, PBK, PRC1, RACGAP1, RFC4, RHOB, RRM2, TOP2A, TPX2, TYMS, UBE2C

Column: Table_3.XLS-647353_Data_Sheet1_top40_genes-Unnamed_12
Genes (40): ANLN, CDC25C, CDC7, CDKN3, CENPM, CENPU, CENPW, CEP55, CKS2, COLEC10, E2F8, FANCI, FCN2, FCN3, FOXM1, GINS1, GMNN, HJURP, KIF20A, KIF2C, KIF4A, KNTC1, KPNA2, LYVE1, MELK, MKI67, NEK2, NUF2, NUSAP1, PBK, PTTG1, RACGAP1, SACK1D, SPC25, STAB2, TK1, TRIP13, TTK, UHRF1, ZWINT

Column: Table_3.XLS-Sheet2_PPI-node_name
Genes (93): ANLN, ASPM, AURKA, AURKB, BUB1, BUB1B, CCNA2, CCNB1, CCNB2, CD109, CDC20, CDC25C, CDC6, CDC7, CDK1, CDKN2A, CDKN2C, CDKN3, CENPM, CENPU, CENPW, CEP55, CKS2, COLEC10, CXCL12, DEPDC1B, DLGAP5, DTL, E2F8, ECT2, EZH2, FANCI, FCN2, FCN3, FOXM1, GINS1, GMNN, GPC3, HJURP, HMMR, IGFALS, IGFBP3, IL1RAP, IL33, KIF11, KIF20A, KIF2C, KIF4A, KNTC1, KPNA2, LY6E, LYVE1, MAD2L1, MCM2, MCM3, MCM6, MCM7, MELK, MKI67, MT1G, MT1H, NCAPG, NDC80, NEK2, NPY1R, NUF2, NUSAP1, OIP5, PBK, PHGDH, PRC1, PSPH, PTTG1, RACGAP1, RAD51AP1, RFC4, RHOB, RNASEH2A, RRM2, SACK1D, SPC25, STAB2, TK1, TOP2A, TPX2, TRIP13, TTK, TYMS, UBE2C, UBE2S, UBE2T, UHRF1, ZWINT

Column: fgene-12-647353.nxml--Name
Caption: for further exploration (Figure 4). Details of these 14 hub genes was showed in **Table 1**  Details of hub genesNDC80DLGAP5BUB1BKIF20AKIF2CKIF11NCAPGNUSAP1PBKASPMFOXM1TPX2UBE2CPRC1
Genes (14): ASPM, BUB1B, DLGAP5, FOXM1, KIF11, KIF20A, KIF2C, NCAPG, NDC80, NUSAP1, PBK, PRC1, TPX2, UBE2C
